Paper: PMC12507418
Source: Rummagene, which extracts columns of genes from supplementary tables. Genes are given as human symbols even where the study used another organism, and not in the table's order.

Column: ACEL-24-e70168-s001.docx-1-Protein
Genes (20): REG1A CCN5 FABP4 CPB1 PRELP COL1A1 COL9A1 ADA2 GPNMB GDF15 IL7R ACP5 TNFRSF14 CA14 CHI3L1 LAIR1 TNFRSF1B CST6 OLR1 TNFSF13B

Column: ACEL-24-e70168-s001.docx-2-Protein
Genes (86): LGALS9 CALCA PGF IL6R ADAM22 PAMR1 OXT CDON CCL2 CD70 IL18 CDH15 CLMP TNR MSTN CXCL14 CTSS TNFSF13 WNT9A TNFRSF10B ERBB3 TFPI2 TFPI KLK6 TNFRSF8 OLR1 CA14 NEFL TNFRSF21 PRSS2 TEK ERBB4 CR2 F3 CD69 AREG AGRN LTBP2 NCAM2 ADM HMOX1 CCL27 PLAUR CNDP1 MDK CST6 WFDC2 REG1B CCL4 DDR1 CD74 COL9A1 TNFRSF12A CCN5 CELA3A PDGFA TNFRSF19 CHI3L1 IL7R HAVCR2 EDA2R VSIG4 TNFRSF14 CPB1 TNFRSF1A REG1A ESM1 TNFRSF1B GDF15 ACVRL1 PAEP FABP4 NPDC1 PSPN TGFBR2 COL1A1 NBL1 VCAM1 FGFR2 CST3 MSR1 MMP10 LAIR1 CRIP2 PRELP CPA1

Column: ACEL-24-e70168-s001.docx-3-Protein
Genes (29): CCN5 GDF15 COL1A1 CA14 OLR1 ADM GPNMB SERPINA12 TNFRSF14 CPB1 FABP4 LAIR1 COL9A1 PRELP CALCA SH2B3 IL7R CST6 TNFSF13B HMOX1 ACVRL1 CHI3L1 PIGR CD69 ACP5 EDA2R REG1A PAEP TNFRSF1B
